Paper: PMC4605435
Gene lists read by software from the paper's tables and supplementary files (Rummagene). Names were converted to human gene symbols, whatever the organism studied; row order is not kept.

Column: v1.xml-Table_3-kinase
Genes (12): ABL1 AKT1 ALK AXL BTK CHEK1 CSK EGFR EPHA2 FGFR1 MAPK3 TNK2

Column: v1.xml-Table_3-kinase_1
Genes (10): INSR JAK2 LCK NTRK1 PIM1 RAF1 SGK1 TBK1 TYK2 WEE1
